Source: Rummagene, which extracts columns of genes from supplementary tables. Genes are given as human symbols even where the study used another organism, and not in the table's order.

Genes (8): RPS13 RPS15 RPS16 RPS17 RPS18 RPS19 RPS20 RPS21
Column: 41467_2024_51034_MOESM1_ESM.pdf-5-TOF_10-3_s-1

Paper: PMC11303551
